Paper: PMC7726792
Gene lists read by software from the paper's tables and supplementary files (Rummagene). Names were converted to human gene symbols, whatever the organism studied; row order is not kept.

Column: EMBR-21-e51369-s002.xlsx-Sheet5-Gid; EMBR-21-e51369-s002.xlsx-Sheet5-Gname
Caption: the biological triplicates and comparable effects of both temperature and CHX on AS (Fig **EV1**)  Table EV1  Click here for additional data file
Genes (156): PRPF39 ADGRL2 TRIM34 CEP170 ARIH2 DALRD3 ANKRD10 EIF4G1 YLPM1 HINFP ZNF326 PANK4 CLCN6 SLC9A8 RSRC2 TASOR GPCPD1 ENPP1 LUC7L SON ST7 MBD3 TCERG1 SLMAP RSRP1 CREBBP HNRNPU CDK12 NFIB CNOT1 UCKL1 ATP11A PGS1 MYNN ATP9B CREBZF DDX42 SRSF11 RBM39 ARHGAP22 RIC8B TAF15 BRD8 PLEC SENP1 RPL10A PPP1R35 METTL3 PPFIA1 URI1 INF2 NBEAL1 RPL3 FKBP7 IQCB1 TMEM183A CHKA SAFB SMG7 PAXBP1 CLK2 BCLAF1 MBTD1 RANBP3 ZDHHC17 DTNBP1 PRP4K PAN3 DHX30 PDGFA KPNA1 REPIN1 ILF3 SRSF4 HNRNPH3 UFD1 XPA HNRNPL MBD5 SRSF2 OGT ZNF844 ATP11C TIA1 BRD2 INTS13 TRMT6 WDR4 KANSL2 AGA TUT7 ZNF518A SBF1 AZIN1 ALKBH8 SRSF10 HNRNPA2B1 TMEM222 XPO6 RAD23A BPTF CDC14B NEMF TMEM87B SF1 DHX9 PRPF3 RAI14 RBM10 ERBIN LMO7 SUZ12 SRRT DDHD2 MYO18A CFAP210 SAFB2 TEX10 RALGAPB KLF7 FDXR CCAR1 NDUFAF6 SIRT1 GDE1 CPEB3 RC3H2 PTBP2 ADGRE5 NTMT1 GUF1 RCC1 CDKN2AIP NAA25 RABGGTB SNRPA1 SORBS2 RPL12 TOMM34 XPO4 U2SURP TNRC6A CPEB2 ZBTB21 TCAIM SF3B1 MYO6 TARDBP FBXL6 RAD18 NUMB HNRNPLL FAM133B PCNP ALKBH3 TXNDC11

Column: EMBR-21-e51369-s002.xlsx-Sheet6-Complexity
Caption: the biological triplicates and comparable effects of both temperature and CHX on AS (Fig **EV1**)  Table EV1  Click here for additional data file
Genes (6): KRT3 KRT9 KRT4 KRT1 KRT7 KRT5
